Paper: PMC12370941
Gene lists read by software from the paper's tables and supplementary files (Rummagene). Names were converted to human gene symbols, whatever the organism studied; row order is not kept.

Column: 41598_2025_Article_15962.nxml-Table_2-Mutation_status
Genes (9): ALK, BRAF, EGFR, ERBB2, KRAS, NRAS, PIK3CA, RET, ROS1
